Paper: PMC5516773
Source: Rummagene, which extracts columns of genes from supplementary tables. Genes are given as human symbols even where the study used another organism, and not in the table's order.

Column: main.nxml--Chemokine
Genes (20): CCL1, CCL11, CCL13, CCL15, CCL17, CCL18, CCL19, CCL2, CCL20, CCL21, CCL23, CCL24, CCL25, CCL26, CCL27, CCL28, CCL3, CCL4, CCL5, CCL8
